Paper: PMC6233272 (part 2 of 3)
Gene lists read by software from the paper's tables and supplementary files (Rummagene). Names were converted to human gene symbols, whatever the organism studied; row order is not kept.

Column: 12864_2018_5213_MOESM5_ESM.xlsx-HF-DEGs-Unnamed_1
Genes (2473): AAAS, AAK1, AARS1, AASS, ABCA2, ABCA8, ABCB6, ABCC9, ABCD4, ABCF2, ABHD11, ABHD14B, ABHD18, ABLIM1, ABR, ABTB1, ACAA2, ACAD10, ACAD11, ACAD8, ACADS, ACAP1, ACBD5, ACCS, ACKR3, ACOT13, ACOT2, ACP1, ACSF3, ACSL1, ACTA1, ACTB, ACTL6A, ACTN2, ACTN4, ACTR10, ACTR1B, ADAM10, ADAM15, ADAM23, ADAMTSL5, ADCY9, ADGRA3, ADH1A, ADH1B, ADIPOR1, ADPRHL1, AEBP1, AFF1, AFG3L2, AGA, AGO2, AGRN, AGTPBP1, AGTRAP, AHCTF1, AHCY, AIFM1, AIG1, AK1, AK2, AK3, AK4, AK9, AKAP1, AKAP13, AKAP8L, AKIRIN2, AKR1A1, AKR1C2, AKR7A2, AKT2, ALAS1, ALDH1A2, ALDH1L1, ALDH4A1, ALDH9A1, ALDOA, ALDOC, ALG8, ALKBH7, ALPK2, ALPK3, ALS2, AMD1, AMDHD2, AMN1, AMOTL1, ANAPC11, ANAPC2, ANAPC5, ANAPC7, ANK2, ANK3, ANKH, ANKRD1, ANKRD11, ANKRD13C, ANKRD17, ANKRD23, ANKRD28, ANKRD40, ANP32B, ANTKMT, ANTXR1, ANXA4, ANXA7, AOPEP, AP1M1, AP2B1, AP2M1, AP2S1, AP3S2, AP4M1, APBB3, APEH, APH1A, APLP1, APLP2, APOA1, APOBEC2, APOLD1, APOO, AQP1, ARCN1, AREL1, ARF1, ARFGAP3, ARFGEF1, ARHGAP1, ARHGAP21, ARHGDIA, ARHGEF1, ARHGEF10L, ARHGEF17, ARID5A, ARL1, ARL2, ARL2BP, ARL5A, ARMC6, ARMCX2, ARMH3, ARPP19, ARSA, ART3, ARVCF, ASAH1, ASB11, ASB15, ASB18, ASB2, ASB8, ASCC1, ASMTL, ASNSD1, ASPH, ASPN, ATAD1, ATE1, ATF7, ATG3, ATG4B, ATL2, ATN1, ATOH8, ATP2B4, ATP5F1D, ATP5F1E, ATP5MC2, ATP5ME, ATP5MF, ATP5MG, ATP5PO, ATP6V0B, ATP6V0C, ATP6V0E2, ATP6V1H, ATRAID, ATXN2, ATXN2L, AVEN, AZGP1, AZI2, AZIN1, B3GALT2, B4GALT2, B4GALT3, BABAM2, BACC1, BAG3, BAG6, BANF1, BAZ2A, BAZ2B, BBIP1, BBLN, BBS4, BBX, BCAM, BCKDHA, BCKDK, BCL11A, BCL2L2, BCL3, BCL6, BCL6B, BCL7B, BCL9L, BCLAF1, BECN1, BEND7, BGN, BHLHE40, BHLHE41, BID, BIRC2, BLCAP, BLM, BLVRA, BMAL1, BMERB1, BMI1, BMP4, BOD1, BOLA2, BORCS7, BORCS8, BRICD5, BRK1, BRMS1L, BSCL2, BTBD1, BTBD2, BTF3, BTG1, BTG2, C10orf71, C11orf68, C12orf57, C14orf180, C16orf89, C19orf47, C19orf53, C1QBP, C1QTNF5, C1orf122, C1orf198, C1orf54, C22orf39, C3orf18, C5orf15, C6orf136, C8orf76, C8orf88, C9orf72, C9orf78, CA4, CAB39L, CACNA2D3, CACNB2, CACYBP, CADPS2, CALCOCO2, CALU, CAMK2B, CAMLG, CAMTA1, CAND2, CAPN3, CAPNS1, CAPRIN2, CAPZA2, CARD19, CARD8, CASKIN2, CASQ2, CAVIN1, CAVIN3, CBLB, CBS, CBX1, CBX3, CBX5, CBX7, CCDC12, CCDC149, CCDC159, CCDC25, CCDC47, CCDC69, CCDC80, CCDC85B, CCDC85C, CCDC91, CCDC92, CCDC9B, CCN1, CCN2, CCND1, CCND2, CCNDBP1, CCNL2, CCNQ, CCPG1, CCS, CCT4, CCT6A, CD151, CD58, CD59, CD63, CD74, CD81, CD9, CD93, CD99, CD99L2, CDC26, CDC27, CDC37, CDC42, CDC42EP5, CDC42SE1, CDH5, CDIP1, CDIPT, CDK10, CDK11B, CDK17, CDK4, CDK5RAP2, CDK5RAP3, CDK9, CDKN1A, CDKN1C, CELF1, CENATAC, CENPB, CENPT, CENPV, CEP104, CEP112, CEP170, CEP63, CEP70, CERK, CERS2, CERS5, CES2, CFAP20, CFAP298, CFAP410, CFDP1, CFLAR, CGGBP1, CHCHD10, CHCHD2, CHCHD3, CHCHD4, CHCHD5, CHD2, CHD4, CHID1, CHLSN, CHMP1A, CHMP3, CHMP5, CHN2, CHORDC1, CHTOP, CIAO2A, CIBAR1, CIMAP1B, CIRBP, CISD1, CISH, CITED4, CKAP5, CKM, CKMT2, CKS1B, CLASP2, CLCC1, CLCN3, CLDN5, CLEC3B, CLGN, CLIP1, CLK1, CLPX, CLSTN1, CLTA, CLU, CLUH, CMAS, CMC2, CMC4, CMTM3, CNIH1, CNOT1, CNOT2, CNOT7, CNOT9, CNPPD1, COA4, COA5, COG4, COG5, COL12A1, COL15A1, COL16A1, COL1A1, COL1A2, COL3A1, COL5A1, COL7A1, COLQ, COMMD1, COMMD10, COMMD3, COMMD4, COP1, COPA, COPB2, COPG1, COPRS, COPS2, COPS3, COPS5, COPS7A, COPS7B, COPS8, COPS9, COPZ2, COQ10A, COQ10B, COQ2, COQ3, COQ4, COQ6, COQ8A, COQ9, CORO1C, COX14, COX15, COX17, COX4I2, COX5B, COX6B1, COX6C, COX7A2, COX7A2L, COX7C, COX8A, COXFA4, CPD, CPE, CPNE3, CPQ, CPSF1, CPSF6, CPSF7, CRADD, CREG1, CRELD1, CRIP1, CRIP2, CRTAP, CRY2, CRYM, CSAD, CSDE1, CSF1R, CSGALNACT1, CSNK1A1, CSNK1E, CSNK2A2, CSNK2A3, CSNK2B, CSRNP1, CSRP1, CSRP2, CSRP3, CSTB, CTDSP1, CTDSP2, CTDSPL, CTF1, CTNNA1, CTNNB1, CTNNBIP1, CTSB, CTSK, CTSZ, CTTN, CUEDC1, CUL2, CUTC, CWC15, CX3CL1, CXCL2, CYB5A, CYB5B, CYB5R1, CYCS, CYLD, CYP1B1, CYP2J2, CYSTM1, CYTH2, CYYR1, D2HGDH, DAAM1, DAPK3, DARS1, DAZAP2, DBI, DBNL, DCAF11, DCAF15, DCAF5, DCAF8, DCAKD, DCTN2, DCUN1D5, DDAH1, DDAH2, DDB1, DDIT3, DDIT4, DDOST, DDR1, DDX39B, DDX41, DDX49, DDX5, DDX56, DEF8, DEK, DELE1, DENND6A, DES, DESI1, DFFA, DGUOK, DHCR7, DHPS, DHRS11, DHRS7, DHRS7C, DHX9, DIAPH1, DIPK1B, DIRAS1, DIS3, DIS3L, DLG1, DLGAP4, DLST, DMAC2, DMAC2L, DMAP1, DMD, DNAAF5, DNAJA3, DNAJB11, DNAJB2, DNAJC1, DNAJC11, DNAJC19, DNAJC21, DNAJC8, DNM1L, DNM2, DNPH1, DNTTIP1, DOCK6, DOK7, DPAGT1, DPM3, DPP8, DPP9, DPT, DPY19L4, DPY30, DPYSL3, DRAM2, DRC4, DRG2, DROSHA, DSP, DTX3, DUSP1, DUSP28, DUSP3, DUSP6, DUT, DVL1, DYM, DYNC1H1, DYNC1I1, DYNC1I2, DYNC2I1, DYNLL2, DYNLT1, DYRK1B, DYRK4, DYSF, EBAG9, EBNA1BP2, ECHDC1, ECHDC2, ECI2, ECM1, ECM2, ECPAS, EDF1, EDNRA, EEF1B2, EEF1G, EFEMP2, EFHD1, EFNA1, EFTUD2, EGFL7, EGFL8, EGLN1, EGLN3, EHD2, EI24, EIF1, EIF2A, EIF2B3, EIF2S1, EIF2S2, EIF3A, EIF3F, EIF3J, EIF4A3, EIF4B, EIF4E, EIF4E2, EIF4E3, EIF4EBP1, EIF4EBP3, EIF4ENIF1, EIF4G2, EIF4H, ELAC2, ELF1, ELF2, ELN, ELOB, ELOC, ELP2, ELP6, EMC1, EMC10, EMC3, EMC4, EMC7, EMCN, EMG1, EML1, EML2, EML3, EMP1, ENG, ENGASE, ENO2, ENSA, ENTPD4, ENTPD6, EPHX2, EPN2, EPN3, EPS15, EPS15L1, ERAP1, ERBB2, ERC1, ERCC1, ERGIC2, ERGIC3, ERO1A, ESAM, ESD, ESYT1, ETF1, ETFA, ETFDH, ETFRF1, ETNPPL, EVL, EXOSC10, EXOSC7, EXOSC8, EXT1, EXT2, EZR, F2R, FAAP20, FABP3, FABP4, FADS1, FAF1, FAM114A2, FAM120A, FAM219B, FAM220A, FAM228B, FAM3C, FAM76B, FAM78A, FARP1, FARSB, FASTKD5, FAT1, FBLN1, FBLN2, FBXL17, FBXO11, FBXO21, FBXO32, FBXO9, FBXW2, FBXW7, FCGRT, FCN3, FDPS, FERMT2, FGF7, FGGY, FH, FHIP1B, FHOD3, FIBIN, FIBP, FILIP1, FITM1, FKBP10, FKBP3, FKBP9, FLNB, FLNC, FLOT1, FLYWCH1, FMC1-LUC7L2, FMOD, FNBP4, FNTB, FOXN3, FOXRED1, FPGS, FRY, FSD2, FSTL3, FTH1, FTSJ3, FUBP1, FUBP3, FUCA2, FUS, FXN, FXR2, FXYD1, FXYD5, FXYD6, FYCO1, FZD1, G0S2, G3BP2, GAA, GABARAPL2, GADD45A, GADD45G, GADD45GIP1, GALNT1, GALNT18, GALT, GARNL3, GART, GAS6, GATA6, GATB, GATD1, GBP2, GCLC, GCNT2, GCOM1, GDE1, GDI2, GDPD3, GEM, GFUS, GGCT, GHITM, GINM1, GIT1, GJA4, GKAP1, GLRX2, GLT8D2, GLYR1, GMPR2, GNAI2, GNAS, GNB1, GNB2, GNB3, GNG5, GNG5B, GNL1, GNL2, GNPTG, GNS, GOLGA1, GOLGA2, GORASP1, GPAA1, GPANK1, GPATCH4, GPBP1L1, GPD1, GPD1L, GPI, GPN2, GPR107, GPRC5B, GPS1, GPS2, GPSM1, GPT, GPX3, GPX4, GRB10, GRB14, GRINA, GRPEL1, GRSF1, GSDMD, GSK3B, GSN, GSPT1, GSR, GSTM2, GSTM4, GSTO1, GTF2A2, GTF2F1, GTF3A, GTF3C1, GUCD1, GUCY1A1, GUK1, GYG1, H1-2, H2AC6, H2BC21, H2BC5, H3-3B, H3-5, HADHB, HAND1, HAND2, HAUS7, HBA2, HBB, HBEGF, HBS1L, HDAC1, HDAC10, HDAC3, HDAC7, HDDC2, HDDC3, HDGF, HDGFL3, HDHD2, HDIP1, HDLBP, HEATR5A, HEATR5B, HEBP1, HECTD1, HECTD3, HECTD4, HEPH, HERC1, HERC2, HES1, HES4, HEXA, HEXB, HEY1, HFE, HGS, HIBCH, HIGD1A, HIGD2A, HIKESHI, HJV, HK1, HLA-A, HLA-B, HLA-C, HLA-DPA1, HLA-DPB1, HLA-DQA1, HLA-DQB1, HLA-DRA, HLA-DRB1, HLA-E, HLA-F, HMBS, HMGB1, HMGB2, HMGN1, HMGN2, HMGN3, HMOX2, HNRNPA0, HNRNPA1, HNRNPA1L3, HNRNPA2B1, HNRNPA3, HNRNPC, HNRNPD, HNRNPDL, HNRNPH1, HNRNPL, HOMER1, HOMER2, HOPX, HP1BP3, HSBP1, HSD17B10, HSD17B4, HSD17B8, HSF1, HSP90AA1, HSP90AB1, HSPA1A, HSPA1B, HSPA2, HSPA9, HSPB1, HSPB2, HSPB3, HSPB8, HSPBP1, HSPD1, HSPE1, HSPG2, HTATIP2, HTRA1, HUS1, HYAL1, HYCC1, HYI, HYPK, ICAM2, ICAM3, ICMT, ID1, ID3, IDE, IDH1, IDH2, IDH3A, IDH3G, IER2, IER3, IER5, IFI27, IFI27L1, IFI6, IFITM1, IFRD1, IFT43, IFT46, IGF2, IGF2BP2, IGFBP3, IGFBP5, IGFBP6, IL11RA, IL32, IL33, IL6ST, ILK, ILKAP, ILRUN, IMMT, IMPA2, INAFM1, INMT, INO80, INO80E, INSYN1, INTS1, INTS11, INTS12, INTS13, INTS3, INTS8, IPO7, IQCJ-SCHIP1, IQSEC1, IRF2, IRF3, IRF7, IRF9, IRS2, IRX4, ISCA2, ISCU, ISG15, ISLR, IST1, ITFG1, ITGA11, ITGB1, ITGB1BP1, ITIH5, ITM2B, ITPA, ITPK1, ITPRID2, ITPRIP, IVD, IWS1, JAK1, JAK2, JAM3, JCAD, JMJD1C, JUN, JUNB, JUND, JUP, KALRN, KANK1, KANK2, KANSL3, KARS1, KAT2B, KAT5, KAT8, KCND3, KCNH2, KCNIP2, KCNJ4, KCTD9, KDM5C, KDR, KEAP1, KHDC4, KHDRBS1, KIAA0232, KIAA1143, KIAA1191, KIF13A, KIF1C, KIF21A, KIF3A, KIF5B, KLC1, KLC4, KLF2, KLF4, KLHL18, KLHL21, KLHL23, KLHL31, KLHL36, KLHL38, KLHL41, KPNA1, KPNA3, KPNA4, KRABD3, KRCC1, KRI1, KRIT1, KRR1, KRT8, LACTB, LACTB2, LAMA2, LAMB2, LAMC1, LAMP1, LAMTOR1, LAMTOR4, LAPTM4A, LAPTM4B, LARGE1, LARP1, LARP6, LARS1, LCAT, LDB2, LDHA, LENG8, LGALS3BP, LGALS9, LGI4, LGR4, LHFPL6, LHPP, LIG3, LIN7B, LMAN1, LMBR1L, LMF2, LMOD2, LMOD3, LNPK, LOXL1, LPCAT3, LPCAT4, LPL, LRMDA, LRP5, LRPPRC, LRRC2, LRRC39, LRRC41, LRRC47, LRRFIP2, LSG1, LSM1, LSM10, LSM4, LSM5, LSMEM2, LSP1, LTAP1, LTBP1, LTBP2, LTBP3, LTBP4, LUC7L, LUM, LY6E, LYPLA1, LYPLAL1, LYRM1, LYVE1, LZIC, MACROH2A1, MAFK, MAGOH, MAGT1, MAN1B1, MAN2A2, MAN2C1, MAP1LC3A, MAP1S, MAP2K2, MAP3K11, MAP3K3, MAP3K5, MAP4K3, MAPK1, MAPK12, MAPK8IP3, MAPK9, MAPKAP1, MAPKAPK3, MAPRE1, MAPRE2, MARCHF2, MARCHF3, MARCHF5, MARCHF8, MARK1, MARK3, MARVELD1, MAT2B, MATN2, MAU2, MAX, MBD2, MBD4, MBD6, MCAM, MCCC1, MCEE, MCFD2, MCL1, MCUR1, MDN1, MDP1, ME1, ME2, MEAF6, MED17, MED29, MED4, MEGF8, MEIS1, MEIS2, METAP1, METRN, METRNL, METTL21A, METTL25B, METTL26, METTL5, MFAP4, MFHAS1, MFN1, MFSD1, MGLL, MGST1, MIA3, MIB2, MICAL3, MICALL2, MICOS10, MICU2, MIDN, MIEF2, MIEN1, MIMS2, MITD1, MIX23, MKKS, MKRN1, MKRN2, MLEC, MLH1, MLIP, MLLT11, MLLT6, MLX, MLYCD, MMP15, MMP2, MMRN2, MMS19, MMUT, MOAP1, MOB4, MOCS2, MOSPD1, MPC2, MPDZ, MPHOSPH6, MPV17, MRAS, MRC2, MRFAP1, MRPL13, MRPL17, MRPL2, MRPL20, MRPL24, MRPL27, MRPL28, MRPL3, MRPL33, MRPL34, MRPL36, MRPL39, MRPL4, MRPL48, MRPL49, MRPL50, MRPL51, MRPL54, MRPS15, MRPS23, MRPS24, MRPS25, MRPS26, MRPS28, MRPS31, MRPS33, MRPS34, MRPS5, MRPS9, MSI2, MSRB2, MT1E, MTDH, MTERF2, MTERF3, MTERF4, MTFP1, MTIF2, MTIF3, MTMR10, MTRF1, MTSS1, MTSS2, MTURN, MTUS1, MTUS2, MXI1, MXRA7, MXRA8, MYCBP2, MYG1, MYH6, MYL12A, MYL6B, MYO15B, MYO18B, MYOM2, MYPN, MZT2B, N4BP1, N4BP2L2, NAA38, NAA50, NADK2, NAGK, NAMPT, NAP1L4, NAPRT, NARF, NARS1, NASP, NAXD, NAXE, NBL1, NCAM1, NCAPH2, NCBP2, NCBP3, NCDN, NCEH1, NCK1, NCKAP1, NCKIPSD, NCOA3, NCOR1, NDE1, NDFIP1, NDN, NDRG1, NDRG2, NDRG3, NDUFA11, NDUFA12, NDUFA2, NDUFA5, NDUFA6, NDUFA9, NDUFAB1, NDUFAF1, NDUFAF3, NDUFAF4, NDUFAF6, NDUFAF8, NDUFB10, NDUFB3, NDUFB5, NDUFB7, NDUFS2, NDUFS3, NDUFS5, NDUFS6, NDUFS7, NDUFS8, NDUFV1, NDUFV2, NEBL, NECTIN2, NEDD8, NEIL2, NENF, NES, NEURL1B, NFIX, NFS1, NFU1, NFYB, NGLY1, NHERF1, NHP2, NIFK, NINL, NIPSNAP2, NISCH, NIT2, NKIRAS1, NME3, NME4, NMRK2, NMT1, NNT, NOL3, NOP53, NOP56, NOTCH4, NPDC1, NPLOC4, NPPA, NPPB, NPRL3, NPTN, NQO1, NR1D1, NR1H2, NRBP2, NSFL1C, NSMAF, NT5DC2, NTAN1, NUB1, NUBP2, NUCB1, NUCKS1, NUCLEOLIN, NUDT16L1, NUDT22, NUDT4, NUDT4B, NUDT5, NUFIP2, NUMB, NUP188, NUP214, NUP85, NUP88, NUP93, NUPR1, NXN, OAZ1, OAZ2, OCIAD1, OCIAD2, ODC1, OGN, OLA1, OLFML3, OMA1, OPTN, ORC2, ORMDL3, OSBP, OSBPL1A, OSBPL5, OSGEP, OTUB1, OTUD1, OVCA2, OXA1L, P3H3, P4HTM, PACS1, PACSIN3, PAFAH1B1, PAIP1, PAIP2B, PALLD, PANK4, PARD3, PARP1, PARP6, PAWR, PAXX, PCBP1, PCBP2, PCBP4, PCCA, PCCB, PCGF2, PCID2, PCIF1, PCMTD1, PCNA, PCNX1, PCNX4, PCOLCE2, PCYOX1, PCYT1A, PDAP1, PDCD10, PDCD5, PDCD6, PDCD6IP, PDGFD, PDHB, PDIA6, PDLIM1, PDLIM2, PDLIM3, PDLIM5, PDLIM7, PDP1, PDS5A, PDZRN3, PEBP1, PEBP4, PEF1, PELP1, PERP, PEX11B, PEX16, PEX2, PEX3, PFDN5, PFDN6, PFKL, PFKP, PGAM2, PGAP2, PGAP3, PGD, PGGHG, PGM5, PGRMC2, PHACTR1, PHF1, PHF20L1, PHF21A, PHKA2, PHLDA3, PHLDB1, PHLDB2, PHPT1, PHYKPL, PI16, PI4KB, PIEZO1, PIGG, PIGK, PIGQ, PIGY, PIK3C3, PIK3CB, PIK3IP1, PILRB, PIN1, PIP4K2B, PIP5K1B, PIR, PITPNA, PITPNM1, PKD1, PKM, PKP2, PKP4, PLA2G12A, PLA2G2A, PLA2G4C, PLA2G6, PLAA, PLAC9, PLAGL1, PLCD3, PLCG1, PLCL2, PLCXD3, PLD1, PLD3, PLEKHA2, PLEKHA4, PLEKHB1, PLEKHG2, PLGRKT, PLIN5, PLOD2, PLVAP, PLXDC1, PLXNB1, PML, PMP22, PMVK, PNKD, PNPLA2, PNPLA8, PNPT1, PODN, PODXL, POLR1E, POLR1H, POLR2A, POLR2B, POLR2C, POLR2G, POLR2J, POLR2K, POLR2M, POLRMT, POPDC1, POPDC2, POPDC3, POT1, PPA1, PPARGC1A, PPDPF, PPFIA4, PPID, PPIL1, PPIP5K2, PPM1A, PPM1G, PPOX, PPP1CC, PPP1R12A, PPP1R12B, PPP1R14B, PPP1R14C, PPP1R15A, PPP1R1A, PPP1R2, PPP1R3A, PPP2R1A, PPP2R5C, PPP3CB, PPP4C, PPP4R1, PPP4R3A, PPP5C, PPP6C, PPP6R1, PPP6R3, PPT2, PPTC7, PRDX1, PREB, PRELID3B, PRIMPOL, PRKAA1, PRKAA2, PRKAB1, PRKAG2, PRKAR2A, PRKCSH, PRKD2, PRKDC, PRKRA, PRMT7, PRODH, PROSER1, PRPF19, PRPF3, PRPF40A, PRPF8, PRRC2A, PRSS23, PRXL2A, PSENEN, PSMA2, PSMB10, PSMB3, PSMB4, PSMB5, PSMB7, PSMC3, PSMC4, PSMD1, PSMD12, PSMD13, PSMD3, PSMD6, PSMD7, PSME3IP1, PSME4, PSMG2, PTGFRN, PTGR1, PTGR3, PTH1R, PTK2, PTN, PTOV1, PTP4A2, PTPN1, PTPRU, PTS, PUF60, PVR, PXDC1, PXDNL, PXN, PXYLP1, PYCR2, PYGB, PYURF, QKI, QPRT, QTRT1, RAB10, RAB11B, RAB11FIP3, RAB13, RAB14, RAB20, RAB29, RAB31, RAB34, RAB3GAP1, RAB3IP, RAB4B, RAB6B, RAB7A, RAB8A, RABAC1, RABEP1, RABGGTB, RAC1, RAD1, RAF1, RALA, RAMACL, RAMP2, RANBP3, RANBP9, RANGAP1, RAP2C, RAPGEF1, RARA, RARRES1, RASIP1, RASSF1, RBBP4, RBBP6, RBBP7, RBCK1, RBIS, RBM14, RBM17, RBM18, RBM23, RBM28, RBM34, RBM39, RBM41, RBM42, RBM6, RBPMS2, RCAN1, RCAN2, RCN3, RCOR3, RD3L, RDH14, RDX, REPIN1, RETREG1, REV1, REX1BD, REXO4, RFC1, RFC4, RFK, RFX1, RFXANK, RGL2, RGL3, RGS11, RGS3, RHBDD2, RHBDF1, RHEB, RHOB, RHOT1, RHOT2, RIC8B, RIDA, RILP, RILPL1, RIOK2, RIOK3, RIPOR1, RIPOR3, RMDN1, RNASEK, RND3, RNF123, RNF14, RNF146, RNF157, RNF166, RNF181, RNF187, RNF19A, RNF220, RNF31, RNF34, RNF40, RNF6, RNF7, RNMT, RNPC3, RNPEP, ROMO1, RP9, RPA1, RPAP3, RPL13A, RPL14, RPL15, RPL22, RPL23, RPL23A, RPL24, RPL26, RPL28, RPL30, RPL32, RPL35, RPL35A, RPL36AL, RPL37, RPL38, RPL4, RPL6, RPLP1, RPLP2, RPN1, RPP25L, RPRD1A, RPS13, RPS17, RPS19, RPS20, RPS24, RPS25, RPS27A, RPS27L, RPS29, RPS5, RPS6KA2, RPS6KA3, RPS6KL1, RPS7, RPS9, RPSA, RPUSD3, RRAGA, RRAGD, RRAS2, RRM1, RRM2B, RRN3, RRP12, RSL1D1, RSRC2, RSU1, RTCB, RTL8A, RTL8B, RTN2, RTN4, RTRAF, RUSF1, RUVBL2, RWDD1, RWDD3, RXRB, RYK, S100A10, S1PR1, S1PR3, SAFB, SAMD1, SAMD4B, SAP18, SAP30BP, SAP30L, SAR1A, SATB1, SCAF1, SCAMP4, SCAND1, SCARB2, SCN2B, SCN7A, SCOC, SCRIB, SCRN2, SCRN3, SDC2, SDC4, SDF4, SDHB, SDHC, SDHD, SEC16A, SEC23A, SEC61G, SEC63, SECISBP2L, SEL1L, SELENBP1, SELENOH, SELENOK, SEMA3B, SEMA3C, SEMA4C, SEMA6C, SENP2, SEPHS1, SEPTIN10, SEPTIN4, SERBP1, SERP1, SERPINA3, SERPINB6, SERPINI1, SERTAD3, SESN1, SESTD1, SETD3, SF3A1, SF3A2, SF3B2, SF3B3, SFXN1, SGCA, SGCB, SGSH, SGSM2, SH2B1, SH2D3C, SH3D19, SH3GLB1, SH3GLB2, SH3KBP1, SHB, SHC2, SHFL, SHOC2, SIAE, SIDT2, SIK1, SIKE1, SIN3B, SIPA1, SIPA1L2, SIRT2, SIVA1, SKA2, SKIC2, SKP1, SLAIN2, SLC12A4, SLC12A6, SLC15A3, SLC25A11, SLC25A12, SLC25A29, SLC25A3, SLC25A45, SLC25A46, SLC25A6, SLC26A9, SLC27A3, SLC29A2, SLC30A5, SLC35A4, SLC35F5, SLC38A1, SLC38A10, SLC39A13, SLC3A2, SLC41A1, SLC66A2, SLC67A1, SLC75A1, SLC9A1, SLC9D1, SLCO2B1, SLTM, SMAD6, SMAD7, SMAP2, SMARCA1, SMARCA5, SMARCC2, SMARCD1, SMC1A, SMCO1, SMCO4, SMG6, SMIM26, SMIM29, SMIM30, SMOC2, SMPX, SMTNL2, SMYD1, SNAP47, SNAPC5, SNAPIN, SNRNP200, SNRNP35, SNRPA1, SNRPD2, SNRPE, SNRPG, SNU13, SNW1, SNX1, SNX12, SNX13, SNX14, SNX17, SNX19, SNX3, SNX4, SNX6, SOCS2, SOD2, SOD3, SOS1, SOX18, SPAG7, SPAG9, SPARCL1, SPART, SPATA20, SPATA24, SPCS1, SPEG, SPINT2, SPIRE1, SPMIP6, SPNS1, SPON2, SPPL2B, SPPL3, SPRY1, SPRY2, SPRY4, SPRYD3, SPTBN1, SQSTM1, SRA1, SREBF1, SRL, SRP14, SRP19, SRPK1, SRPRA, SRRM1, SRRM2, SRRT, SRSF1, SRSF10, SRSF11, SRSF2, SRSF3, SRSF6, SRSF7, SS18, SSBP1, SSBP3, SSBP4, SSH3, SSPN, SSR1, SSU72, ST3GAL1, ST3GAL6, ST6GALNAC4, ST7, STAG2, STARD10, STARD3, STAT3, STAU2, STIM1, STING1, STK24, STK3, STN1, STOML2, STRADB, STRN4, STT3B, STUB1, STX2, STX4, STX7, STX8, STXBP6, SUCLA2, SUCLG1, SUGP1, SULF2, SUMF2, SUMO1, SUMO2, SUMO3, SUPT20H, SURF4, SUSD6, SVBP, SVEP1, SVIP, SYNC, SYNCRIP, SYNGR2, SYNPO2L, SYPL1, SYT7, TAB2, TAF12, TAF15, TAF1D, TAF9, TAMALIN, TANK, TAOK2, TAOK3, TAPBP, TAPT1, TARS2, TARS3, TATDN1, TAX1BP3, TBC1D17, TBC1D4, TBCA, TBCD, TBL3, TBPL1, TBX20, TBX3, TCAP, TCEAL8, TCF25, TCIRG1, TCP1, TEAD1, TEAD2, TEAD3, TECR, TELO2, TENT2, TENT5A, TERF2IP, TEX2, TEX261, TFDP2, TFPI, TGFB1I1, TGFB3, TGFBI, TGIF2-RAB5IF, THAP1, THBD, THBS2, THBS3, THBS4, THEM4, THNSL2, THOC5, THOC7, THRA, THSD4, TIA1, TIAL1, TIE1, TIMCC, TIMM17A, TIMM21, TIMM23, TIMM44, TIMM50, TIMM9, TIMMDC1, TIMP2, TKFC, TKT, TM9SF4, TMBIM4, TMC6, TMCC1, TMED10, TMED4, TMED5, TMED9, TMEM109, TMEM11, TMEM123, TMEM128, TMEM129, TMEM134, TMEM14B, TMEM14C, TMEM160, TMEM167B, TMEM168, TMEM175, TMEM176A, TMEM176B, TMEM178B, TMEM192, TMEM204, TMEM205, TMEM214, TMEM219, TMEM222, TMEM223, TMEM245, TMEM256, TMEM258, TMEM35B, TMEM43, TMEM50A, TMEM50B, TMEM54, TMEM63B, TMEM71, TMEM80, TMEM9, TMLHE, TMTC1, TMX4, TNFRSF12A, TNFRSF14, TNFRSF25, TNFSF12, TNIP1, TNNI1, TNNI3, TNNI3K, TNNT1, TNNT3, TNPO1, TNXB, TOLLIP, TOMM20, TOMM70, TP53BP1, TP53BP2, TP53I13, TP53INP2, TPCN1, TPD52, TPI1, TPM2, TPPP, TPRG1L, TPRKB, TPRN, TPST2, TPT1, TRA2B, TRAK1, TRAM1, TRAP1, TRAPPC2L, TRAPPC3, TRAPPC4, TRAPPC6A, TRAPPC6B, TRAPPC8, TRDN, TRIM16, TRIM27, TRIM28, TRIM37, TRIM41, TRIM69, TRIO, TRIP10, TRIP12, TRIP6, TRIT1, TRMT1L, TRMT61B, TRPC4AP, TRPM4, TRPM7, TRPT1, TRUB1, TSC2, TSC22D2, TSC22D4, TSEN34, TSG101, TSLIG1, TSLIG3A, TSLIG3C, TSPAN12, TSPAN31, TSPAN32, TSPAN4, TSPAN9, TSPYL1, TSR1, TSSC4, TSTD1, TSTD2, TTC1, TTC13, TTC14, TTC33, TTLL3, TTN, TUBA3D, TUBA3E, TXN2, TXNDC12, TXNDC15, TXNL1, TXNL4A, TXNRD1, TXNRD2, TYMP, TYRP1, U2AF2, UBA3, UBA7, UBAC1, UBAC2, UBAP2, UBB, UBE2B, UBE2D3, UBE2E2, UBE2F, UBE2G1, UBE2G2, UBE2I, UBE2Q1, UBE2Q2, UBE2V1, UBE3A, UBL4A, UBL5, UBL7, UBP1, UBR3, UBR4, UBR5, UBXN1, UCHL1, UCHL5, UCK1, UCP2, UFD1, UGGT1, UGP2, ULK1, ULK2, UNC119, UNC50, UPF1, UPF2, UPP1, UQCC5, UQCC6, UQCRB, UQCRC2, UQCRH, UQCRQ, URGCP, URM1, UROD, USF1, USF2, USO1, USP11, USP13, USP24, USP25, USP28, USP32, USP36, USP48, USP7, UTP11, UXS1, VAMP2, VAMP5, VAPB, VARS2, VCF1, VCF2, VCP, VDAC1, VDAC2, VEGFA, VEGFB, VEZF1, VIM, VLDLR, VPS13C, VPS26C, VPS29, VPS35L, VPS45, VPS50, VPS51, VPS9D1, VSIG4, VTI1B, VTN, VWA1, VWA8, VWF, WAC, WASHC3, WASHC5, WBP1, WDR12, WDR18, WDR26, WDR33, WDR59, WDR6, WDR77, WDR83OS, WDR90, WDTC1, WEE1, WFS1, WIPI2, WLS, WNK2, WTIP, WWP1, XIRP1, XIRP2, XPR1, YARS1, YBX3, YIF1A, YIPF2, YIPF4, YKT6, YLPM1, YME1L1, YWHAB, YWHAE, YWHAG, YWHAQ, YY1AP1, ZBTB44, ZBTB47, ZBTB48, ZC3H14, ZC3H8, ZCRB1, ZDHHC14, ZDHHC7, ZEB2, ZFP36, ZFYVE21, ZFYVE27, ZHX3, ZMIZ2, ZMYND11, ZNF106, ZNF251, ZNF274, ZNF32, ZNF414, ZNF415, ZNF428, ZNF480, ZNF580, ZNF682, ZNF688, ZNF768, ZNF770, ZNG1A, ZNHIT1, ZSCAN18, ZZEF1

Column: 12864_2018_5213_MOESM5_ESM.xlsx-DCM-specific-Additional_File_5_Table_S4b_DEGs_for_adjusted_gene_expression
Genes (476): A2M, AARSD1, ABAT, ABCC8, ABI3BP, ABTB2, ACAP3, ACIN1, ACLY, ACP2, ACSS2, ACTR1A, ACYP2, ADAM9, ADCY6, ADGRL4, ADH5, AKAP6, AKIRIN1, ALKBH3, ALS2CL, AMOTL2, AMT, ANAPC13, ANGPTL1, ANK1, ANKMY2, ANXA2, AP3D1, AP4B1, APBB1, APEX1, APOD, AQP3, ARAP3, ARHGDIB, ARIH2, ARL8B, ARMC8, ARRB1, ARRDC2, ARRDC3, ASAP3, ASB14, ATF7IP2, ATG9A, ATOSA, ATP2A2, ATP6V0D1, ATPAF2, ATXN7L3, B3GNT8, B9D1, BAD, BCAR3, BCL2L13, BDH2, BEX1, BLTP2, BNIP3, BOLA3, BPHL, BRD7, C1QB, C1orf21, C3, C6orf62, C6orf89, CAPN2, CARHSP1, CAT, CCNB1IP1, CCNI, CD14, CD163, CD276, CD34, CDC123, CDCA7L, CDK11A, CDK2AP1, CDKN2D, CEP85, CEP95, CFAP298-TCP10L, CFAP61, CFH, CGNL1, CHKB, CHURC1, CIAPIN1, CMYA5, COA6, COG7, COL8A1, COMMD7, CORIN, COX6A1, COX7A1, CPAMD8, CPED1, CPNE1, CPT1B, CPT2, CPTP, CREB3L1, CRIM1, CSK, CTDNEP1, CTSC, CYBRD1, CYC1, CYTH1, CZIB, DAZAP1, DDA1, DDRGK1, DDX17, DDX23, DDX42, DEXI, DGKG, DHRS3, DHX36, DIO2, DIPK2B, DIRAS3, DNMT1, DPY19L2, DRAP1, DST, DUS1L, EGLN2, EIF2AK1, EIF3G, EIF4A2, EIF4G1, EMC6, EMP2, ENTR1, EPDR1, EPN1, EXOG, F13A1, FADS3, FASN, FASTKD4, FBLIM1, FBRSL1, FCER1G, FCGR3A, FGF1, FILIP1L, FKBP2, FKBP4, FLII, FURIN, GABARAPL1, GABRA4, GALNT17, GMPR, GNL3, GOT1, GPCPD1, GPR157, GPT2, GRB2, GSTM3, GTPBP6, H1-0, H2AZ1, HACD1, HAGHL, HARS2, HEBP2, HECW2, HEY2, HMGCL, HMGCS2, HNRNPF, HNRNPU, HPR, HSPB7, ID2, IFI30, IFI44, IFITM3, IFNGR1, IFRD2, IFT22, IFT27, ILF2, IMPDH2, INPPL1, INSR, IPO5, IRAK1, IRX3, IRX5, ITFG2, JMJD8, JPT1, KBTBD12, KCMF1, KCNJ11, KCNJ8, KDELR2, KDM3A, KIF22, KIFAP3, KNOP1, L3HYPDH, LANCL1, LAPTM5, LBH, LCN10, LCN6, LETMD1, LRCH3, LRRC49, M6PR, MAF1, MARCHF6, MASP1, MAZ, MB, MCM3AP, MECR, MEMO1, MFF, MGP, MICAL2, MID1IP1, MLF2, MLPH, MOCS1, MORF4L1, MORN4, MPDU1, MPHOSPH8, MPP1, MRPL11, MRPL21, MRPL22, MRPL58, MX1, MYBBP1A, MYEF2, MYH10, MYL3, MYOC, MYOM1, MYZAP, NAA10, NAA60, NAAA, NBR1, NCK2, NDUFC1, NECAB3, NFYC, NGRN, NID1, NME2, NMRAL1, NOP10, NOP16, NPEPPS, NPR3, NRAP, NSDHL, NUBP1, NUDCD3, NUDT7, NUDT8, NUP98, OCEL1, OMD, OPLAH, OST4, P2RX5, P4HA2, P4HB, PABPC4, PAFAH2, PARL, PATJ, PCBD1, PCGF5, PCSK6, PDE2A, PDK4, PEA15, PEDS1, PERM1, PET100, PEX19, PFDN2, PFKFB2, PFKFB3, PFKM, PFN1, PFN2, PGAP4, PGAP6, PHC2, PICALM, PIGS, PLAAT3, PLEKHJ1, PLIN4, PLSCR4, PLXNB2, PMF1, POGZ, POLD2, POLR1D, POP5, POSTN, PPCS, PPIB, PPP1R16A, PPP3CC, PPWD1, PRDX2, PRDX6, PRELP, PRMT5, PROS1, PRPSAP1, PRRX1, PSME2, PSME3, PTGES3, PTPN11, PTPN2, PTRH2, PTRHD1, PXMP2, PYGM, RAB35, RABGAP1L, RASGRP2, RBM20, RCHY1, RCN1, RETSAT, RFTN1, RHOD, RHOF, RNASE1, RNF103, RNF130, RPL22L1, RPLP0, RPS10, RPS19BP1, RPS2, RUFY1, S100A8, S100A9, SAMHD1, SAT2, SELENOS, SELENOT, SEMA6B, SEPTIN2, SERF2, SERPINB1, SERPINE2, SERPINF1, SF1, SFRP1, SGCE, SH3RF2, SHISA4, SIGMAR1, SLC12A7, SLC20A2, SLC25A19, SLC25A27, SLC2A1, SLC38A2, SLC39A1, SLC39A3, SLC41A3, SLC44A1, SLC5A1, SLC6A6, SLCO3A1, SMARCA2, SMIM12, SNAP29, SNCA, SNRNP25, SNRPC, SORBS2, SPATS2L, SPG11, SPP1, SPPL2A, SRRD, SRSF5, SRXN1, ST6GAL1, STEAP4, STIP1, STK25, STK40, STX10, SULF1, SUN2, SVIL, SYAP1, SYNPO, SYTL2, TADA3, TALDO1, TAP2, TARS1, TBC1D1, TBC1D9B, TCTN1, TESC, TGFBR2, THAP4, TIFA, TIMM8B, TJP1, TLE2, TM4SF1, TM7SF3, TMED1, TMEM53, TMEM65, TMUB1, TNIP2, TOGARAM2, TOMM5, TOMM7, TPD52L1, TRIM47, TRIR, TRMT10C, TSC22D3, TSPAN18, TSPAN3, TUBA1B, TUBB4B, TUBG1, TWF2, TXN, UBE2J2, UBE2K, UBE2L3, UBE2O, UBTF, UBXN6, UFC1, ULK3, USP54, UXT, VCAN, VPS13D, VPS8, VSIR, WDR1, WIPI1, WSB2, XAF1, YBX1, ZDHHC9, ZMAT1, ZNF189, ZNF358, ZNF622

Column: 12864_2018_5213_MOESM5_ESM.xlsx-DCM-specific-Unnamed_1
Genes (481): A2M, AARSD1, ABAT, ABCC8, ABI3BP, ABTB2, ACAP3, ACIN1, ACLY, ACP2, ACSS2, ACTR1A, ACYP2, ADAM9, ADCY6, ADGRL4, ADH5, AKAP6, AKIRIN1, ALKBH3, ALS2CL, AMOTL2, AMT, ANAPC13, ANGPTL1, ANK1, ANKMY2, ANXA2, AP3D1, AP4B1, APBB1, APEX1, APOD, AQP3, ARAP3, ARHGDIB, ARIH2, ARL8B, ARMC8, ARRB1, ARRDC2, ARRDC3, ASAP3, ASB14, ATF7IP2, ATG9A, ATOSA, ATP2A2, ATP6V0D1, ATPAF2, ATXN7L3, B3GNT8, B9D1, BAD, BCAR3, BCL2L13, BDH2, BEX1, BLTP2, BNIP3, BOLA3, BPHL, BRD7, C1QB, C1orf21, C3, C6orf62, C6orf89, CAPN2, CARHSP1, CAT, CCNB1IP1, CCNI, CD14, CD163, CD276, CD34, CDC123, CDCA7L, CDK11A, CDK2AP1, CDKN2D, CEP85, CEP95, CFAP61, CFH, CGNL1, CHKB, CHURC1, CIAPIN1, CISD3, CMYA5, COA6, COG7, COL8A1, COMMD7, CORIN, COX6A1, COX7A1, CPAMD8, CPED1, CPNE1, CPT1B, CPT2, CPTP, CREB3L1, CRIM1, CSK, CTDNEP1, CTSC, CYBRD1, CYC1, CYTH1, CZIB, DAZAP1, DDA1, DDRGK1, DDX17, DDX23, DDX42, DEXI, DGKG, DHRS3, DHX36, DIO2, DIPK2B, DIRAS3, DNMT1, DPY19L2, DRAP1, DST, DUS1L, EGLN2, EIF2AK1, EIF3G, EIF4A2, EIF4G1, EMC6, EMP2, ENTR1, EPDR1, EPN1, EXOG, F13A1, FADS3, FASN, FASTKD4, FBLIM1, FBRSL1, FCER1G, FCGR3A, FGF1, FILIP1L, FKBP2, FKBP4, FLII, FURIN, GABARAPL1, GABRA4, GALNT17, GJA5, GMPR, GNL3, GOT1, GPCPD1, GPR157, GPT2, GRB2, GSTM3, GTPBP6, H1-0, H2AZ1, HACD1, HAGHL, HARS2, HEBP2, HECW2, HEY2, HMGCL, HMGCS2, HNRNPF, HNRNPU, HPR, HSPB7, ID2, IFI30, IFI44, IFITM3, IFNGR1, IFRD2, IFT22, IFT27, ILF2, IMPDH2, INPPL1, INSR, IPO5, IRAK1, IRX3, IRX5, ITFG2, JMJD8, JPT1, KBTBD12, KCMF1, KCNJ11, KCNJ8, KDELR2, KDM3A, KIF22, KIFAP3, KNOP1, L3HYPDH, LANCL1, LAPTM5, LBH, LCN10, LCN6, LETMD1, LRCH3, LRRC49, M6PR, MAF1, MARCHF6, MASP1, MAZ, MB, MCM3AP, MECR, MEMO1, MFF, MGP, MICAL2, MID1IP1, MLF2, MLPH, MOCS1, MORF4L1, MORN4, MPDU1, MPHOSPH8, MPP1, MRPL11, MRPL21, MRPL22, MRPL58, MX1, MYBBP1A, MYEF2, MYH10, MYL3, MYOC, MYOM1, MYZAP, NAA10, NAA60, NAAA, NBR1, NCK2, NDUFC1, NECAB3, NFYC, NGRN, NID1, NME1-NME2, NMRAL1, NOP10, NOP16, NPEPPS, NPR3, NRAP, NSDHL, NUBP1, NUDCD3, NUDT7, NUDT8, NUP98, OCEL1, OMD, OPLAH, OST4, P2RX5, P4HA2, P4HB, PABPC4, PAFAH2, PARL, PATJ, PCBD1, PCGF5, PCSK6, PDE2A, PDK4, PEA15, PEDS1, PERM1, PET100, PEX19, PFDN2, PFKFB2, PFKFB3, PFKM, PFN1, PFN2, PGAP4, PGAP6, PHC2, PICALM, PIGS, PLAAT3, PLEKHJ1, PLIN4, PLSCR4, PLXNB2, PMF1, POGZ, POLD2, POLR1D, POLR2J3, POP5, POSTN, PPCS, PPIB, PPP1R16A, PPP3CC, PPWD1, PRDX2, PRDX6, PRELP, PRMT5, PROS1, PRPSAP1, PRRX1, PSME2, PSME3, PTGES3, PTPN11, PTPN2, PTRH2, PTRHD1, PXMP2, PYGM, RAB35, RABGAP1L, RASGRP2, RBM20, RCHY1, RCN1, RETSAT, RFTN1, RHOD, RHOF, RNASE1, RNF103, RNF130, RPL22L1, RPLP0, RPS10, RPS19BP1, RPS2, RPSA2, RUFY1, S100A8, S100A9, SAMHD1, SAT2, SELENOS, SELENOT, SEMA6B, SERF2, SERPINB1, SERPINE2, SERPINF1, SF1, SFRP1, SGCE, SH3RF2, SHISA4, SIGMAR1, SLC12A7, SLC20A2, SLC25A19, SLC25A27, SLC2A1, SLC38A2, SLC39A1, SLC39A3, SLC41A3, SLC44A1, SLC5A1, SLC6A6, SLCO3A1, SMARCA2, SMIM12, SNAP29, SNCA, SNRNP25, SNRPC, SORBS2, SPATS2L, SPG11, SPP1, SPPL2A, SRRD, SRSF5, SRXN1, ST6GAL1, STEAP4, STIP1, STK25, STK40, STX10, SULF1, SUN2, SVIL, SYAP1, SYNPO, SYTL2, TADA3, TALDO1, TAP2, TARS1, TBC1D1, TBC1D7, TBC1D9B, TCTN1, TESC, TGFBR2, THAP4, TIFA, TIMM8B, TJP1, TLE2, TM4SF1, TM7SF3, TMED1, TMEM53, TMEM65, TMUB1, TNIP2, TOGARAM2, TOMM5, TOMM7, TPD52L1, TRIM47, TRIR, TRMT10C, TSC22D3, TSPAN18, TSPAN3, TUBA1B, TUBB4B, TUBG1, TWF2, TXN, TXNIP, UBE2J2, UBE2K, UBE2L3, UBE2O, UBTF, UBXN6, UFC1, ULK3, UQCR11, USP54, UXT, VCAN, VPS13D, VPS8, VSIR, WDR1, WIPI1, WSB2, XAF1, YBX1, ZDHHC9, ZMAT1, ZNF189, ZNF358, ZNF622
